Paper: PMC5755468
Gene lists read by software from the paper's tables and supplementary files (Rummagene). Names were converted to human gene symbols, whatever the organism studied; row order is not kept.

Column: main.nxml--Genes
Caption: (16q12·1). These genes function in axonal pathfinding and signalling, synaptogenesis, neuronal differentiation, and neurogenesis (**table 2**)  Candidate genes linked to functions in neurodevelopmentNTNG1DCDC2CMEIS1PKP4CRBN, CNTN4MDGA1ZNF804B, ADAM22PTPRDDACH1MEIS2SEMA6DTOX3HOXB cluster familyMYT1
Genes (11): DACH1, DCDC2C, MDGA1, MEIS1, MEIS2, MYT1, NTNG1, PKP4, PTPRD, SEMA6D, TOX3
